Paper: PMC9504245
Source: Rummagene, which extracts columns of genes from supplementary tables. Genes are given as human symbols even where the study used another organism, and not in the table's order.

Column: ijms-23-10845.nxml--Gene
Caption: visualized via heat maps (Figure S7) and interdependence was examined via Pearson correlation coefficients (**Table 3**)  Pearson correlation coefficients of interdependence between AGR2 and genes of arachidonic acid metabolism. Genes with Pearson coefficient of more than 0.5 (positive correlation) or less than −0.5 (negative correlation) are highlighted in boldALOX12BAALOX15CBR3CYP2B6CYP2C18CYP2C9CYP4F2CYP4F3DHRS4EPHX2GGT1LTC4SPLA2G10PLA2G12APLA2G12BPLA2G2APLA2G3PLA2G4APLA2G6PTGS2
Genes (17): LAMA3, VAV3, VCL, PAK3, COL4A4, MYLK, VEGFA, ITGB4, TNC, COL4A1, FN1, ROCK1, ZYX, FLNA, COL4A2, ITGB5, ITGB8
